Paper: PMC13398355 (part 1 of 2)
Source: Rummagene, which extracts columns of genes from supplementary tables. Genes are given as human symbols even where the study used another organism, and not in the table's order.

Column: MOL2-9999-0-s001.xlsx-SK-MEL-28_DEGs_KO_vs_WT-Supplementary_table_S1_Differentially_expressed_genes_following_MITF_depletion_in_Sk-Mel-28_cells; MOL2-20-2839-s002.xlsx-SK-MEL-28_DEGs_KO_vs_WT-Supplementary_table_S1_Differentially_expressed_genes_following_MITF_depletion_in_Sk-Mel-28_cells
Genes (1822): LMAN2, PLXNA2, TP53I3, PALS1, AGMO, TGFB3, PRKG2, SYNJ2, LGALS3, FZD1, SRPX, ADGRB1, SLC27A3, MTUS1, UGCG, ARSL, SNAP25, GPM6B, ARHGEF5, SLC4A4, TCEA2, GABRB3, BCKDHA, TGFA, SERINC2, SLC5A3, CDC42EP3, RIMS3, RNF130, ITGA2, ARHGEF37, WDR4, P4HA1, SLC16A6, FOXF2, OLFML2B, CYFIP2, ARHGAP8, SMPD2, SEPTIN4, DNAJA4, AKR1C3, JAZF1, TRNP1, ANXA3, PTGES, RAPGEF1, GSTO1, HNMT, C5orf58, ACP6, SLC67A1, ICAM1, IL17D, MAN1B1, CAPN5, FGFBP3, NR0B1, TMED9, SLC7A5, PDE7B, RASGRF1, SLC19A2, TMOD1, RBM20, GEM, YOD1, KIN, HES6, EPB41L4B, SCG2, GNG2, ZFP36L1, ITGA10, CD99L2, C22orf23, IL13RA1, RND3, APMAP, FZD6, IRX6, MRO, ITM2B, PTPRG, ADAMTS17, EEA1, ZMIZ1, FAM3C, TAFA5, FAM78A, RGS20, TBC1D10A, HEG1, HM13, FAM133A, ATRAID, MFAP2, ATP7B, ING4, SPRING1, EPHA2, HSPG2, SERTAD1, NTM, CDK2, GSTA4, NCS1, NIBAN1, MLIP, TRIM62, DCLK1, COL11A1, GPAT4, S100A13, DNAJC15, MRNIP, LRRC4, ABAT, LYN, FAM110B, GAPDHS, APOBEC3G, DGKA, ULBP2, HLA-DMA, KALRN, ANKRD27, PRICKLE2, PDGFD, TESC, ZP3, IL10, CLSTN1, FZD2, SEMA4D, ITGA1, C17orf107, MYB, FOLH1, PRR4, LPP, PRSS35, WNK4, LRRC24, CX3CL1, STS, NRXN3, APOLD1, CD55, PGD, NECTIN2, ZSWIM5, SLC39A14, STX3, TSC22D2, GAREM2, TTC9, CDKN1C, RPH3A, CTNNA2, MCC, PELI2, DBN1, SERPINE2, DCSTAMP, OAZ3, MYPN, UTRN, ARMCX2, COBL, BAIAP2L2, CMTM8, ZBTB24, B4GALNT4, PIGM, CTXN1, DAB2IP, RAB39A, TSPAN14, HIVEP2, FGF14, ABLIM2, MYEF2, DIO2, GPR37, LIF, SLC25A17, GREB1L, TMT1B, TDRD3, LACC1, ABL2, IFI16, WWC1, TMEM132A, CYTH3, SERINC5, CDKL2, LRCH2, BEND6, SETDB2, DUS3L, FREM2, THUMPD2, TFPI, FCRLA, SCIN, BNC2, C5orf22, CDKN2B, EPG5, DLG2, EXT2, AR, NALF2, ZNF35, LTBP1, DNAH9, TIPARP, NOVA1, MDGA1, C3orf80, ITGA9, PWWP2B, GBP2, COL13A1, P3H2, TEX13D, FAM131B, PTPRE, SPPL2B, FURIN, GADD45A, SH3BP4, AARD, UNC80, TNFRSF21, H2BC15, PDGFRA, RASA4, TSPAN13, TMEM8B, ATF7IP2, LCP2, LINGO2, TXNDC15, PPM1J, EEIG2, CHST2, COL11A2, GYG2, MOCOS, SERPINA1, S100A4, LDLRAD4, PAPLN, PGAP1, UGT8, TMSB4X, CPVL, ANK3, PPEF1, ZNF160, IL17RD, SGMS2, ENOX1, PRNP, ZYX, CCDC106, RNF128, PREX1, KCNMB4, CA8, DUSP5, EFCAB13, MMP16, DPYSL5, WDR17, P3H3, RAB3IL1, CHSY3, SESN3, RNLS, ERGIC1, SLC44A2, KAZN, CTNNBIP1, IRX3, GALNT6, SIL1, SCUBE3, WWTR1, PCSK6, COL15A1, FRMD4B, CTSB, CTXND1, B3GAT3, ZNF611, ERBB3, KLF4, KCNK13, SLC25A42, ABCA6, MRC2, GRIP1, B4GALT7, SLC25A25, PRKAA2, SFXN1, TMEM59, HFE, MAP3K4, DAZ4, SEMA7A, KYNU, PRUNE2, GAREM1, ZC3H11B, ISG20, SLC45A2, ZSWIM6, COPA, PIK3R3, FLRT3, TTYH2, HSP90AA1, PITPNM2, GPRASP2, ENPP2, CNIH3, CFI, QDPR, STAC, PARP8, SLC30A10, ZNF257, MAFB, EMID1, FBXL7, NPAS1, PPIB, CLCN4, PSMG4, CCNG1, NKX3-1, MAFK, CAMKK1, ITGAX, SLC12A8, COL27A1, RNF150, EMB, PDLIM7, EVA1A, SLC43A1, TTBK2, C19orf12, SNAI2, TDRD9, TMEM91, SEMA6A, HFM1, STEAP3, NRCAM, ELOVL4, CCDC102B, PEPD, HR, SDC2, CSGALNACT1, OSBP2, DHRS3, CLDN1, PAQR8, CA14, CCDC57, SH2D5, OTX1, FGFR1, RAP2B, CHL1, BCAN, PTPRZ1, PLPP4, RHPN1, ZNF790, OBSL1, DENND6B, RPP25, NCSTN, GPRIN3, CDH7, HS3ST3A1, PLPP3, ANXA9, CCDC88C, F12, MAPRE3, CNTNAP3B, PGM2L1, NSUN2, MICALL2, ARHGEF4, DTX4, ADRA2C, CDK5R1, FST, RBM24, CSPG4, PLTP, ADCY2, SPTBN2, LRRC8D, COL5A2, ATAD3B, JAM2, PLEC, STC1, THRB, SMCO4, GAS6, ZBED1, NOL4L, ASH2L, NR1H3, NR4A3, IFRD1, GBP1, NUCB2, CCDC85C, HELZ, C1orf54, FAM81A, TMEM63A, TYRP1, RFLNB, ERFE, SLC38A2, PPP1R14C, PARD6G, RFFL, TRIM48, ELOVL2, FAXC, ZNF765, OAF, PCYOX1L, TEAD4, ZNF875, KDM7A, CRIM1, CREBRF, FREM1, ADGRB2, MARCKSL1, TMTC2, STK32A, EML1, RGS2, SALL2, RIMKLA, DHRS1, KATNAL2, ITPK1, CTHRC1, ZNF28, EPB41L2, TINAGL1, RPS6KA5, MATN2, CIITA, ZNF44, DPYSL4, HSPA12A, EGFL8, TNFSF9, CSPG5, ARHGAP29, CAMP, NKX2-8, HS6ST2, ARNT2, SELENON, MME, CRY1, PPP1R9A, RBM11, RBMS3, CLHC1, PLEKHF1, MAP3K21, FRMD8, NRN1, PIGS, APOE, MB21D2, FYB1, FSCN1, CD276, ROBO1, CCDC30, MCIDAS, CSRP2, FANK1, AURKB, NPTXR, ST6GAL1, TRPM3, FADS3, SLC25A48, SCRN2, PAQR6, PRTG, BICD1, P3H1, RECK, AMMECR1, MMP13, SERPINE1, MGAM2, SMOX, ZC3HAV1L, TTLL7, KRCC1, EHBP1L1, KIF13A, MLPH, TPD52L1, TLR6, CITED1, EXTL1, TSC22D3, FAM89A, RASSF4, SCML4, NFKBIE, RHOQ, TNFRSF11A, GPR85, ANKS1B, SELL, SMC1B, CNKSR3, SRGN, ARHGEF35, MAN1C1, A4GALT, HDAC9, CRTAC1, PPM1N, RGS3, PGCKA1, IRF4, PMP2, HACD1, CRYM, SPRED1, AZGP1, TLE4, BTBD16, ZIC2, ADCYAP1, HKDC1, GLIPR1, ITPR2, P3H4, TTF2, MAML2, SPHK1, LEF1, AHCYL2, AP5Z1, CCDC171, PPIC, HEXIM2, OAS3, TXNIP, SEMA5A, SULF1, OPHN1, HSD17B6, MYO9B, ALDH1A3, ADAM19, HAPLN1, ZNF483, PLCD4, CHCHD7, TJP2, FAM124A, SCRG1, DST, GK, FOXD2, HS3ST1, LPAR6, LMO2, FIGNL1, CYB5R4, KCNAB1, FKBP7, EVC2, ARHGAP35, ZNF468, TPM1, TIMP3, TMEM268, TCAF2, RORA, HERC6, TENT5A, TMEM45A, FGFRL1, SLC20A1, STXBP6, PGM5, TNFRSF14, TMEM272, WASF1, MPZ, A2M, DLX2, FEZ1, SCUBE2, C2orf66, CTSE, PLS3, DGAT2, PTGR2, NFKB1, SLC7A1, CORO2A, ITIH6, RMDN2, PLAAT1, SPATA13, FOXC1, SEPTIN3, IGFBP6, ITGA3, B3GALNT1, SHC4, SOX2, RIN1, GDPD5, MAGED2, ITFG1, PRDM13, SNRPB2, TZMP1, RAB11FIP4, CASTOR1, TMEM100, CCDC80, MYO1D, HLA-DQB1, NUDT10, XYLT1, SLC7A6OS, CXCL8, HIVEP3, IQGAP2, TRPA1, EPB41L4A, GALNT2, TLE6, DDR2, EYA2, TTC39A, AFF3, CADM4, CCDC136, HPGD, PXDN, TUBB2B, RSPH9, AFAP1L2, HLA-DPB1, ZFYVE16, PLK2, KIAA0408, MRPS25, LAMB3, PCDHGA1, DTNBP1, MMP1, SS18L1, LAMB1, MAP3K5, ZEB1, FAM228B, B9D2, ARSJ, DAAM2, IL15, DRC10, MOXD1, LRRK1, MAOB, PRDX1, DCBLD1, N4BP2L1, MT1X, KCNN4, LRMDA, EIF4E3, EYA1, MARCHF2, ITPKB, MANF, TONSL, RAB13, LTBP3, KRT15, FN3K, GADD45B, OCA2, RAP1GAP, IL12RB2, CD83, NOPCHAP1, PI15, CTSO, CALML4, ULBP3, PDLIM1, ALAS1, RUNX1, FCMR, NMB, LGR4, ASPHD1, DMBX1, TSHZ2, PPP1R15A, AMOT, SH3D19, GPC3, GPR143, CSRP1, HLA-B, TRPM1, HMOX1, MYO3B, GLB1L3, ANKRD30B, COL6A3, SYT6, ITPRID2, NLGN2, LRRC3, KBTBD11, HMCN1, PIK3CD, CTSD, ENO3, CRIP2, TBXAS1, BACE1, ZNF749, GNG4, CADPS, COL22A1, SEL1L3, GAL3ST4, TRPV2, FGGY, IFITM3, CEMIP, ATP9A, RASEF, PNMA6A, FAM227A, TRAM2, ARL15, FAM161A, LRRK2, FAM234A, SEPTIN6, HLA-DMB, NNMT, GABRA5, TRIM9, ERO1B, CHORDC1, PTCHD4, C2orf72, LRRC20, CNOT12, DYNLT3, GDF11, ZCWPW1, FAM156B, SACK1G, LRIG1, MAPK8IP2, KLF6, LGI3, HOXB13, EDIL3, SRPX2, CTSZ, PRMT2IP, GATAD2A, SMPX, SNCA, SMPDL3B, WNT10B, ANKRD44, TINCR, ST6GALNAC3, ST8SIA5, DOCK3, STARD5, ETFB, GRK3, KLHL36, SNN, ADCY1, IFIT2, ATP10B, EEF1A2, PLSCR1, SPARC, FCGR2A, RBM43, IL13RA2, ITIH5, F2RL1, ARMH4, MANEA, SORCS2, FNTB, MGAT5B, TMT1A, GALNT3, RCHY1, FAM89B, PRKCH, CENPV, MSI1, LRP6, KCNAB2, PPM1K, FAM171A1, VLDLR, TDRD7, CKMT1A, CTAGE4, FAM168A, SLC48A1, TPMT, TNFRSF19, YY2, CD74, HLA-DQB2, KLHL32, DPYSL3, AKR1B10, GPC4, SPRED3, NUP210, TFCP2L1, TGFB1, IER3, TMEM98, DERL3, RSPH3, TMEM158, TSHZ3, CYB5R2, TBX3, CDH1, MRPS6, TTLL1, MITF, CNTN6, TOX2, CRELD2, CARD14, UCK1, AOPEP, MYO5B, HRCT1, RASA4B, NRROS, DSP, GFOD1, BMP8B, TBC1D16, ASPNAT, SLC2A10, EDARADD, CABLES1, VCAN, DUSP2, PLD3, ST3GAL1, EHD4, NIPAL3, RGS17, ASB2, FLVCR2, MAML3, PAM, PDE4DIP, ALDH3A2, CST1, MPZL1, LAMC1, ZDHHC23, SNX9, PTPRD, PRSS33, RELL1, CD151, ZNF521, C14orf132, MYO10, ZC3H13, REPS2, SPATS1, TSTD1, EIF5A2, BFSP1, SHISA4, OMG, GFPT2, S1PR2, ZNF267, UBAP1L, ARHGEF9, FAM53B, MFHAS1, PIP4K2A, WSB2, PRMT7, KIF21A, SLC37A1, FXYD3, SLC12A7, FGF1, FNIP2, GPAT3, SHROOM4, GLB1L, CDC25A, MINPP1, PCDH9, CHST6, EEF2K, TET1, IL1RAPL2, C1QTNF3, CALB2, DGKI, GLUD2, SEZ6L2, MAD1L1, PRICKLE1, PDCD4, RGS10, PDIA5, CCDC81, MAFF, SNAPC4, MAGEA10, OPA1, ZNF618, SLC9A7, IL17B, ZNF622, KLC3, BDNF, SHANK3, CORO1A, ANKRD29, C2orf81, RHOD, PPARGC1A, CCDC70, L1CAM, CD82, PPP1R18, SCARB1, SLC37A2, EPS8, HSF4, CD44, FAM149A, RNF215, DKK1, YPEL2, FRMD4A, PLCE1, GOLGA6L10, PRKG1, RDH5, EFNB3, PDZD4, SOCS3, PODNL1, RUNX3, C3AR1, KLK6, RALA, BHLHE41, PLB1, PROSER2, SERPINH1, MTHFD2L, PBXIP1, EBF4, UAP1, POLE4, EPHA3, TGFBRAP1, EBF1, KCNN2, COL4A2, FEZF1, TSPAN10, SYCE2, FHDC1, PER3, LONRF3, CTLA4, CHRM3, GUCY1A2, PLXNB1, BAIAP2, CSF2RA, TP53TG3D, ACSL1, AHR, AADAT, RPS6KA2, EPM2A, SMARCA1, LAMP3, CDKN1A, EVI5L, SNTB1, ZNF569, PCCA, RNF144B, SERPINA5, DAZ3, PCDH7, CBX7, FOSL2, TPBG, FZD8, HMGCL, ABI3BP, C1GALT1, GLUL, CHN2, ADAM23, ATOH8, WDFY2, CHCHD6, CCDC146, TP53TG3F, AKR1A1, DGKE, GNAS, CKAP4, B3GAT1, ZNF275, INSR, PDIA4, CLDN2, CEBPD, GJB1, NFE2L3, CEP126, ANG, HSPA5, PIAS3, ATP10A, SEMA3B, C1orf56, DOK5, GJA3, SPSB1, CYP27C1, SMIM48, LMTK1, ANKS1A, PMEPA1, PHLDA1, DACT1, BEST1, PRAF2, IL19, RNASE4, ZNF736, TTC39C, CKB, TNFAIP6, ZNF345, MPPED2, HPS3, MAP2, ROPN1L, EFR3B, LRP1, CD40, KCNMA1, ARSD, GCNT1, ASRGL1, OTULINL, WBP1, ZNF689, VEGFA, ACSF2, PRTFDC1, UPP1, TMEM47, TRPV4, DOCK4, ZNF536, TMCC2, TMEM108, ATP6V0D2, SLC6A8, FGF2, CPPED1, ZFP69B, MINDY1, GPR84, PRR7, PRRT3, HHIPL2, PTGFRN, TRIO, KIAA1549L, SLITRK6, KCNJ10, NRTN, MERTK, KREMEN1, DRC3, TLR4, ITGA7, RGS1, HEY1, PRKCA, EPHB1, SRD5A1, ZC3H11C, SPAAR, PIK3AP1, ZNF703, APOD, SEMA6D, COTL1, CHST7, KBTBD3, SNX8, TRIM6, RRAGD, SLC18A1, CFAP61, ARHGAP20, HYOU1, ZNF106, TMEFF1, IL27RA, BAIAP2L1, HLA-F, ZC3H6, PTCH1, IFITM1, AIF1L, MIA, HERC5, ITGA5, PROM1, IL6R, ENPP1, DCT, SLC1A1, CDS2, PCDHB5, ZNF528, LDB3, ST7, DLX1, PRKX, S100A6, LAMA4, CAV1, CCNJL, GLI3, DUSP16, CAV2, TAGLN, ITGA6, GOLM2, S100A1, PRX, ARLN, AXIN2, MT2A, TMEM117, ZC4H2, HSD17B8, GLS, PDE1C, MDP1, TRIB1, INTS3, EVI2A, GOLGA7B, FAM174B, TRAF5, AHNAK2, KLF15, RETREG1, EMILIN2, CXADR, S100A2, POU3F1, ELMOD1, B4GALNT1, NCALD, CALCOCO1, ARHGEF16, SULT1A1, PWWP3B, ABHD2, LAMC3, ABHD17C, GREB1, RHOC, CYB5D2, TBC1D19, TAFA3, KRT27, SLAIN1, SNCB, TOM1L2, SPOCD1, SSBP2, IL1B, PPP2R5A, AMDHD2, CEP15, PKIG, MCAM, ACBD4, COL4A5, UGT2B7, ADAMTS9, SYNM, BBS2, BCL7A, ZNF215, PRDM7, DHRS2, INKA1, IGFBP5, G6PD, ENTPD1, RAB26, GRPR, LDB2, CAPG, HYAL2, KLHL20, TNFAIP3, RASGEF1B, KLF2, TNFSF12, ANKRD6, INHBA, DMRTA1, TCOF1, KCNQ5, SLC35F1, MEGF9, VCX3B, FRMD6, DAZ1, PAPSS2, RGS12, CDIN1, MRAS, BBOX1, LCE2A, EMILIN1, GPHN, PRR9, AP3M2, LOXL3, TUBB4A, ANXA1, EHBP1, KLF8, UBALD2, ELOVL7, BMP2, GNAO1, H1-0, C1RL, NUDCD3, KYAT1, CCL20, TIMP1, GRAP2, SPATA22, CRYAB, C16orf86, C21orf91, KCNH1, HOXD9, MATN1, LIN28B, CTNNAL1, PDSS1, SLC37A3, CCDC78, ELMO1, THBS1, DIRAS1, GNG7, GPR155, COL18A1, MAF, EPCAM, BDH1, IGIP, SLX9, MISP3, TUBB2A, ROBO2, ZNF600, ECE1, PDGFC, PTK2B, SDC3, ZCCHC24, CNPY4, SLC2A3, RNF144A, UBL7, TDRKH, NOTCH2NLR, AMPH, PCDH1, ART3, CHSY1, NRP1, RBKS, GMPR, RNF152, MUC5B, TP53TG3C, CKMT1B, POU4F1, GNAL, CYP7B1, SPP1, ARSG, AMACR, MTSS2, SIX5, PCMTD1, DENND2D, LOC122539214, SLC7A6, ROR1, SPRR2D, PGAP3, KLHL29, CHPF, KCTD12, SLC22A4, STX7, PDLIM4, CFAP20DC, LSAMP, PKDCC, SMURF2, CORO2B, C1S, NRP2, ACOX2, ESRP1, TEX9, BCL6, PLEKHA6, ZNF256, ZDHHC2, FAS, RAB27A, TESK2, MICAL2, ZBTB44, SNX1, KCNIP3, LPAR1, CDH2, FAM193B, ANKRD33B, SERPIND1, BICC1, GALNT14, KHDRBS3, IFI44, TIAM1, PHLDA2, MKRN1, SNTG1, NFE2, PDGFRL, F8, VDR, PCDHB16, NRG3, CA13, SULT1C2, PFKFB4, MLLT3, TIGD4, CLASP1, CADPS2, PLOD1, COL16A1, SLCO2B1, C12orf57, FUT8, EGLN3, ACSL6, STARD10, MMP15, DEPTOR, CYP2U1, NGFR, ADM, NFIA, CHRNA6, INAFM1, SEC14L2, PRPS2, ABLIM1, PMAIP1, SMIM14, TUBA1A, RAB32, PHACTR2, AAMDC, ZBTB20, LINGO1, ARHGAP24, EPAS1, RNF19B, IL4R, NNT, ELF4, DMPK, KCNS3, ZSCAN30, SERPINA3, GINM1, SLC22A15, RANBP10, TMED7-TICAM2, COL25A1, SLC16A10, SOX8, CDC42BPG, PPP1R1C, PNRC1, RNF43, DDIT4, PCSK5, PPP2R2B, KRT14, EPHA5, GIMAP2, ATG16L2, GPR157, DUSP1, PLXNB3, SYT14, GPD1, INSIG1, ADORA2B, MORC4, BSCL2, ID1, FASTKD3, MIMS2, NCKAP5, PYGO1, NFATC1, CDKN2A, ASB9, FNDC10, SORCS1, TM7SF2, GAB2, GXYLT2, AUTS2, B4GALNT3, PSEN2, TMEM229B, SH3BP1, PTPN13, BIRC7, RASGRP3, AMIGO2, RAB3B, HIBCH, RPS6KA4, SPRY4, CDC16, LRATD2, TMEM169, COL6A5, SPATA17, ANKH, ZCCHC14, ETS1, RNF157, GRIK2, ATP1B1, PCLO, AK5, RHOU, IL16, NUDT11, OPN3, MBL2, FAM78B, PXYLP1, SEMA3C, HOXD1, ABCB5, WIPI1, FUT4, PLCL1, AP5B1, S100A16, FXYD6, FGF13, OSBPL10, KIF5C, LOXL2, BCL9, FAXDC2, STIM2, LCTL, LONRF1, NR4A2, SREBF1, HAGHL, LRGUK, CCDC191, TNFRSF1A, CCR1, PLCB1, RIPOR2, GNS, MAPKAPK3, SYK, GSTK1, YPEL1, P2RX6, SKP2, EDN3, CORO1C, TCN1, NREP, PRSS23, SIDT2, SPATS2L, PYROXD2, NIPSNAP1, STX1A, BMAL2, GRK6, GPRC5B, RAB38, ITGB1, ACTN2, POLR3GL, ADAM11, RGS5, TNP1, TRAF1, MSX2, ATP6V1C1, DLG5, SWAP70, SRR, TARS1, LYRM9, ZKSCAN1, LYSET, GPC2, MLANA, AHRR, IGFBP3, ISM1, GRK5, QPCT, FLT1, LRP2, TANC2, PHACTR1, ARRDC3, ICAM5, BMP7, ARID3B, PRKCB, NHSL3, SERPINB2, PRKAR1B, FLACC1, CNTN1, ZHX2, PRELID2, CXXC5, COL4A1, DNMT3B, SHC1, ZNF570, VAV3, SIRPA, KIF3C, TJP1, VEPH1, GBX2, CRELD1, TPM2, ARRB1, CDK18, HTRA1, CDK19, CD200, GLT8D1, TEX15, MLLT11, GPC1, JMY, PCDHB14, GPR153, SRRM3, PLEKHB1, DLK2, CCT5, TRPM8, NKX2-4, RBPMS, ZDHHC11B, DLC1, ZBTB46, EFHD2, RARG, BAAT, EMX2, PRR5, PRAG1, S100A5, TNS1, BLACAT1, MSC, RTN4RL2, MICAL1, GOLGA6L9, PHF21B, AFF2, B3GALT1, SMS, GPC6, RTN1, HAS3, MANBA, PLAGL1, LRFN4, NME3, ITGB3, CST2, FAM135B, COLGALT2, CLTCL1, DCLRE1C, NAV2, CUBN, SEMA6B, TSPYL2, TNS2, DIXDC1, FYCO1, SLC19A3, VSIG10L, SAMD5, IRS1, CTSH, ACTN1, ZNF274, PCDHB15, HLA-DPA1, OPRD1, C3orf70, S100B, CLSTN3, TBX2, OST4, HOMER2, JDP2, MXD3, KBTBD8, POGLUT2, TRIM63, WNT5A, CD58, RAB6B, KIF6, TTC7B, C5orf15, PC, ZNF429, INPP5F, PMEL, TSPAN7, NPTX2, SAMM50, FBXO32, ERRFI1, RAB3IP, SLC5A4, TET3, SLC16A7, DCN, SENP8, PDZRN3, DUSP6, DAB2, LZTS1, LIFR, FZD7, NARS2, ERICH1, OSBPL7, S100A3, SYNC, PAX9, GRB10, NDRG1, MTCL3, VIT, SLC26A2, SLCO5A1, SERPINB6, POFUT2, LAPTM5, SP8, EGR1, PNPLA3, LINS1, NPPC, ENC1, DOCK9, STEAP1, EMC10, INPP4B, ZNF184, NKX1-2, GAS2, NKX6-1, TNC, SFMBT2, WDR54, TTYH3, CLCN7, PLA2G6, TRABD2B, NRG1, ADAMTS3, CLK4, PPARGC1B, KIAA0040, ATP6V0E2, FHOD3, ERLEC1, ST8SIA4, GPR55, C1QL1, SDC4, HAS2, COL6A1, KAZALD1, BMPER, HHAT, PLAT, GGACT, KIF23, MAPK4, DNAH10, LPXN, CFAP95, EPHB3, SOX18, SLAMF7, PID1, TMEM187, RBM38, TPPP, OLFML3, TMEM35B, PLXNC1, RTN4R, MRAP2, LYZ, USP53

Column: MOL2-9999-0-s001.xlsx-U2OS_DEGs_KO_vs_WT-Supplementary_table_S1_Differentially_expressed_genes_following_MITF_depletion_in_U2OS_cells
Genes (1519): EMC9, COL13A1, MAPT, MAF, PRICKLE1, POU2F2, TEF, DEXI, CNTNAP1, CHRD, ADPRHL1, MYO15B, OCLN, STARD3NL, EIF4E3, IPMK, ABCG1, NES, DENND2A, MTMR2, KRT14, IGLON5, ZWILCH, TMEM176B, SLC52A1, SFXN5, TCF4, LRATD1, PSG9, MAPK1, STPG4, SLC13A3, KCNA1, MAFA, KCNJ11, ZFP14, MTCL3, PURG, MNS1, TNFRSF10C, SNW1, CPLX1, RGPD5, PPP1R9A, PRKCH, YPEL3, HERPUD2, PKMYT1, DISP2, COMMD10, ARID5B, TNNC1, ELFN1, HTRA1, TM4SF19, UNC13A, NXN, RFFL, CASK, OTUD4, BMF, TMEM229B, TMEM9B, PITHD1, STYK1, MOGS, SAR1B, PLCD1, ATP6V1G2, LIMS2, TPRG1L, ROR2, RTN1, ZMAT4, ENPP2, DGAT2, PLAGL2, RBFOX1, SLCO4C1, TFB2M, HEY1, ASNS, MMP24OS, CGAS, MZT1, FDXR, GJB3, BBS12, SOX4, EPHB3, TRIM68, PRRG4, SH2B2, AKNAD1, SCN4B, ARHGAP8, HAUS8, AVL9, MAP3K1, PSKH1, FABP5, TXNDC12, LRRC4B, KCNC1, ANO8, CAVIN2, KRTAP2-3, FAM47E-STBD1, MPP7, CNIH3, MYL4, SLC8A2, CENPU, NR2F2, GSN, DCAF11, LARGE1, ATG16L1, ADCY9, SFXN1, ZNF440, TM4SF18, TEDC2, RBM38, MAML3, LAMA4, SLC25A43, PAOX, PEX13, MPP4, CASTOR2, SIGIRR, TNNT1, SECTM1, ADGRL3, RPA2, CAMSAP3, KATNBL1, ANKRD6, CHPF, GLUL, PLLP, LAMA5, ZFPM1, MYL1, ZFYVE21, AIDA, LMLN, PGRMC2, SBSPON, PCDHGB1, TIGAR, CADM4, ENOX2, MCM4, FAS, TIMM10, ZNF853, SCAMP1, TP53INP1, ERH, PEAR1, LIPH, POGLUT2, CLSTN2, RCOR2, RABGGTA, NOTCH1, FGFRL1, KLF12, CDH10, NR4A2, ARL15, SEMA3D, TET3, MICAL1, RGS16, TGFBI, REEP2, CITED1, GRIP2, PHYKPL, TRIL, AGAP2, ZNG1F, TSPAN33, LPL, MAK16, RASSF4, GSTCD, SASS6, HOMER1, SS18, NOL4, NTF3, TENM4, RAB15, SNX11, FBXL7, NPDC1, PPM1G, WDR12, REEP6, FBXO16, LTB, RAB12, CCL24, SEC23A, SQSTM1, CCDC138, MUC1, ADM5, NUBP1, CTHRC1, ADCY5, S100A4, CALU, ZNF467, TIAM1, KLHL30, AARD, PRR36, CCNJ, LRP6, ASPNAT, PCDH1, DKK2, GLP2R, MAOB, GAL3ST4, RBL1, DNMT1, IGSF10, BZW2, LRCH1, TMX1, PARVG, PIK3R1, FAT3, LOC114841035, PRR29, RIMS3, BDNF, IVNS1ABP, LRRC17, MTHFD1L, RAB11FIP2, SYNPO2L, SNN, PCID2, TRIM17, KCNJ8, TRIAP1, TMEM145, OSGIN2, TLE6, MBOAT7, HRCT1, PPM1L, AGO1, PTPRJ, SYNC, TFEC, INKA2, PTBP2, WNT5B, ALPP, SLC25A29, SGK3, CMTM3, SLIT3, HR, SPANXN5, PTPDC1, ZNF471, DRAM1, SCUBE3, SELENOP, MYZAP, ZNF367, CELSR2, SBNO1, BABAM2, NLRP3, NYAP1, ZSWIM8, PLEKHA7, TMEM151A, FCMR, ATF2, TMEM170B, SDCBP, ORC1, PLXNB2, SBK2, PRR16, DENND6A, STXBP5L, CCDC78, CGB5, GLIPR1, ASAP3, GPATCH11, ZNF37A, G0S2, TMEM245, FZD8, TMEM154, ARHGAP19, UTRN, UNKL, NRAS, RAP2B, KITLG, CAPN2, ASH1L, OBSL1, TVP23B, POLR3E, EN1, TGM2, HIP1, RRM2B, SAMD14, HDAC3, PRAG1, COL6A3, SACK1H, R3HDM1, FHIP1A, ENTPD7, BID, SEC23IP, ZNF385B, AXIN2, BEX4, FGF9, CLIP4, CAPN6, SOWAHC, CERS2, MEIS3, LOC128125822, EPS8L2, BTN3A3, TMTC4, WNT9A, MRS2, SYNE1, CCBE1, LOX, MAP3K14, PCDHB10, C2orf72, PRKG1, SEMA6C, NAP1L5, S100A5, ACOX2, GOPC, POFUT1, EEPD1, SESN1, IGFL4, SYTL1, RGMA, KCND1, TENT5C, PEG10, CGB8, ARHGAP24, NR0B1, FAM169A, WEE1, LDLR, TLR1, SOX6, ELK3, SLC1A3, PDGFB, C1orf116, SLCO1A2, TRAF2, NOL9, NKIRAS1, GNPDA2, SCARF2, ITGB4, SLC41A1, SPATA12, C1QTNF1, LOC730098, TRIM29, PAX8, TOP3A, KIF5A, IL1A, PHC2, M6PR, NAP1L2, BIRC3, EDN2, FAM133B, SLC2A12, BECN1, JOSD1, FOXC1, LDLRAP1, FGFR2, DTX1, NSG1, LTBP3, PIEZO2, CSF1, TJP3, RTN2, LMNB1, ZNF558, LRFN1, TCF7L1, FGD5, SRCIN1, CDC25A, WNT5A, UBE3C, ZNF28, NR2F1, CACNG7, C4A, ANKIB1, TOP1MT, ADGRL4, CYP2S1, C1QTNF12, DEPDC1, CIB1, DEFB103A, PALM3, GNAQ, SCD5, PELI1, TSPAN7, KCNC4, EDIL3, PXYLP1, ALCAM, ITGA7, FNBP1, COL3A1, MUC15, ABCA7, BCL11B, TDRP, MXD4, SP3, BLTP2, PTP4A1, CSPG5, MITF, ZNFX1, ARL4C, ZNF816, RBP1, KRT80, TMED5, FOLR1, SURF1, ATP9A, KLHL9, ZNF805, MRM1, ARID1B, PCDH7, PTP4A3, USP38, MCF2L, NMD3, C6orf136, PER2, TMEM192, YPEL4, KANK3, SPANXB1, CCDC149, ERMP1, NRXN3, TBX15, VEPH1, RFC1, EFCAB14, ATRX, PLEKHG4B, PDK1, TTC13, TSHZ1, ZNF503, DGKI, VAV1, CYB5R3, ULBP3, RELB, NCAPD3, SEMA3F, THG1L, PGCKA1, FMN1, TIMM44, ATP1A3, SHISA2, FAM117A, STOM, CBARP, RNF208, SHQ1, GPAT3, SEPTIN5, ACADM, SSH3, CPEB4, FAM133A, BMP4, GAS1, CLIC5, TRAF1, BAHCC1, CNTN4, IL15RA, MVB12B, PLAC8, SYS1, ZNF618, RNH1, NAT10, ZNF703, GAGE12D, DYRK1B, FNDC4, UTP6, TMEM254, EMG1, MYH15, MN1, PTCH1, KIFC3, VASP, NKX2-2, FZD6, HCN1, SNRNP27, RNF150, ADGRB1, LSM14A, ATPAF1, TMOD1, CORO2A, GAS7, COL8A1, IRF2BPL, COL5A3, LTBP2, LPIN1, TRIB2, TRNP1, IGFBP4, CMBL, MYCL, FEN1, APLP1, CDH11, GAGE12C, PMM2, RBBP8, GOLGA4, KSR1, ARNT2, WNT11, TNFRSF14, FRAS1, MFSD1, PTGS2, HMGCS1, ITGB8, PTK2, RIT1, TMEM69, SERPINB7, SLAMF7, PDLIM3, SNAPC3, KYNU, NQO1, UCK1, FKBP7, KANK4, UGT8, COLEC12, ATRAID, ELAVL2, CDK5R2, OSGIN1, PANK3, NLGN4X, TYSND1, CNN1, ATP6AP1, CCL20, ZNF420, ADAMTS10, PRDM4, SULT1A4, DRD1, RAB20, MSLN, SBK1, SEC24B, ACSM3, SQLE, CDKN1C, TOMM70, ITGA2, TIMM17B, MMGT1, RPS6KA4, EDN1, VCL, CDK14, PGF, NELL2, PPP1R18, CKB, OLAH, WNT10B, KCNK3, DCAF12L2, IL10RB, RTL5, ARHGAP28, ATF5, MRO, FICD, AFP, PTBP3, STC2, CKMT1B, CALCOCO1, SLC7A10, HECW1, IFRD2, KRT17, FGD3, TMEFF1, ABCB5, MRPS10, GOLGA6L4, C3orf52, MAGEB2, DUX4, LRRK2, HNRNPUL1, LIMK1, TSPAN11, GEMIN4, C11orf96, TMEM41A, ZNF665, GLO1, NMRK1, KBTBD8, PCDHAC1, EMID1, PLEKHB1, PARD6A, RAB40B, ANKRD50, KCNC3, OTUD7A, MAP6D1, SOCS5, ZBTB9, TLN1, CCL26, KAT5, NTN3, SLC35F2, IGFBP7, TAFA2, NDN, FURIN, ENC1, DBNDD1, CARM1, BEST3, MAMDC2, SNAP25, SEMA3C, TMEM184A, ATOH8, FBXO2, KIF5C, EFNB1, TMCC2, NUDT15, ENPP5, SYTL3, KCNN1, RND2, SLC7A8, PPM1M, SERPINF1, LFNG, BLTP3A, SGTA, TCP11, NPC1, SLC40A1, FOXO6, CTNND2, DPYSL4, ASAP2, MT1X, PAQR5, SLC31A2, TGM1, FAM53C, OLR1, FBXO41, INPP5D, SALL2, APOL4, RAB6B, P3R3URF-PIK3R3, PNRC1, DGKA, CCDC60, C3orf70, SCML1, CDC42EP3, ELAPOR1, MARVELD3, GINM1, MFAP5, VDR, RTF1, TMEM184B, PCBP2, TMEM243, FYCO1, PDZK1, VSTM2L, BMAL2, CAMKK1, PALD1, RPL31, MLKL, CAV1, SCFD2, HSPB2, EZHIP, SMCO4, GGT1, PELI2, SLAIN1, SUGCT, SCN2B, IL6R, CNTFR, MED28, TMT1A, PUDP, CHML, GDF11, TXNRD3, CLSPN, AP1AR, AP3B2, PAPPA2, CNTN1, GPRC5C, EBNA1BP2, SPANXN3, TMEM87A, MED15, SLC25A44, XIAP, FXYD7, CDS1, NPAT, QNG1, SMIM10L2B, CCND2, KCTD20, NTNG1, SLC12A5, INSYN1, TOB1, SHC2, MMP14, CPE, PLCL2, CDCA5, LIMD2, PPM1H, TRIM54, PEA15, CDT1, SCD, XRCC2, KLHL15, C4B, ABCA13, ZNF532, SGPL1, GPC5, LURAP1, HCN2, LPCAT3, LETM2, LOC124903317, SUCLG1, FLRT3, DTL, FAM20C, SNAI1, TMEM139, KRT75, ACHE, SLC16A10, NFATC2, FOXN3, KCND3, DIPK1B, MCTP2, EYA2, TMEM176A, ZXDA, PTPN21, SLC7A11, PLEK2, PFKP, PVALB, TAMALIN, MYOZ2, CDH24, PLCB2, MOB3A, HS6ST1, RUNDC3A, GBP3, TMEM40, MMP15, TJP1, PRIM2, ORAI1, JPH3, MAPK3, NT5M, TOX3, TMEM121, OLFM1, SEC63, INTS5, XBP1, LAT2, GRID1, MICA, FIRRM, TP53TG3D, SRD5A1, KIAA1210, XXYLT1, GSTM2, TGFBR2, ASXL2, PROX1, PDZD4, IGF2BP3, ARL14, HKDC1, TMEM52, SOX2, CBX2, PNP, ACOT11, FBXO46, DOK5, CCDC88B, PSMD5, ZNF605, CYP4F11, DLGAP3, BCAM, NECTIN4, PDIK1L, RENBP, UBE2G2, SOBP, PLEKHB2, SLC25A6, MAP2K6, BMP7, TGFBR3, BRCA2, MTFR2, GABRA2, JAG2, ATP11C, NPPB, MAML2, FGF13, DACT3, COL11A1, RAB26, NTRK3, STING1, SEMA3A, SEMA6A, SULF2, ZFAND6, ZXDB, LPIN3, TMEM38B, PLXNB3, PRRT1, JUP, GPR63, PRRT2, TMEM198, SLC35D1, NIPAL1, PIDD1, LGR4, DOK6, KCNK6, CDC42EP5, F2R, FOXS1, PRUNE2, MS4A15, GFPT2, CASQ1, BRCA1, OLFML2A, STEAP3, LIMD1, RHEBL1, ATP2A3, GINS1, SRGN, RHPN1, CCDC137, EIF3F, LIX1L, PJA2, NFIB, COL26A1, IQSEC1, SYP, AFAP1, CAPN5, PTBP1, TMEM158, CA12, PCSK4, AFF3, ACKR3, NDUFA5, MB, CYB5R5, TPM4, RAET1E, CDKN3, SCML2, CASTOR1, STMN3, KAT2B, NEDD9, MUC3A, METTL16, WDR72, MGAT3, LGALS9, SPIRE2, BATF2, OSBPL5, DIRAS1, ATP13A3, CKAP4, ANO10, MEA1, DCHS1, PLA2G7, LPXN, SMOC1, DAW1, ABCG2, OTUD1, SPAAR, RPL22L1, ABCA1, DAB1, EBI3, MKNK2, MYC, PDCD1LG2, KICS2, PRRC2B, ADAMTSL4, ISLR, RBPMS2, AASS, FAM171B, C5orf22, C1QTNF3, S100A6, UCKL1, TTLL1, ELFN2, NTNG2, NEK10, AOC2, GABRG1, CARMIL2, ZNF708, GLA, C1S, CHST4, GK5, TCP11L1, JUNB, ITPRID1, SLC17A7, PLA2G4A, MCM10, B3GAT1, ITIH3, CHCHD4, TSPEAR, PAFAH2, HOXA5, CDH8, ARSI, SLC29A2, CEP97, GAB2, CDKN1A, JPH2, SARS2, TXNDC5, RUBCNL, DHX33, PIR, RAB14, RGCC, RRP15, CST7, PRXL2B, PDIA3, SPNS2, TMEM144, FIGNL1, AMMECR1, PCDHB11, UGP2, SLC44A5, NOP16, KIF21A, PLPP3, RAD51, ZNF738, CISH, ATP6V0E1, XRCC4, DNAH5, NMNAT2, ASIC1, TSPAN12, SLITRK4, NME7, SPP1, TMPRSS2, SHANK1, MATN2, TSLIG3C, NICN1, VTI1B, KCNIP1, ACOXL, NSF, PALM, SAMD5, ADGRA2, PIANP, PLEKHM1, RMDN2, POGLUT3, POLR3K, PTDSS1, SP6, GPR4, PRC1, CES3, ZNF485, AJM1, GPR137C, DHX40, DUSP15, DRAXIN, PLEKHG1, CARF, LBH, CLEC19A, RRN3, ATP7B, MRPL50, UBE2J1, SLCO2B1, CACNA2D2, LSM5, RAB36, SERPINE1, MIB1, MRPS6, LRRN1, DNAJB5, CIMAP3, CAPNS1, DRC11, WNT3, MDGA1, DACT1, FST, CRYBG2, CPT1A, EFEMP2, CD248, HNRNPD, TNFAIP1, ASB8, TMEM130, BCAT2, CD1D, HOXA7, RIPOR2, USP15, PARP11, COMMD8, FEZ1, CEL, RASGRP4, NID1, TNC, ABTB1, DCHS2, TMCC3, TRPM6, GM2A, B3GNT3, ROBO4, CCN4, GPHRB, ALOX5, STYXL2, SNURF, CTSO, ADSS1, RARG, H2BC21, AP1S1, NRL, MARCHF9, RARRES2, SRXN1, HROB, AGFG2, DPF3, TNFRSF9, CCDC198, PFKFB3, SEMA3B, GPD2, RETREG1, VXN, PLXDC2, MTPN, UBE2D4, KNDC1, SHROOM2, IL24, ZNF85, IGDCC4, INSIG1, KRT34, PLS1, TMEM35B, ST8SIA1, R3HDM2, ICOSLG, PAMR1, GK, FOSL1, SCG2, EHF, C3AR1, SLC39A14, TSC22D3, PLAU, COG5, BAMBI, INHBE, NELL1, IFIT1, UST, C4BPB, AKR1B10, CCN3, HAPLN1, CEP128, GPR176, CACNA1A, ZCCHC3, SSPN, GNAI1, RDX, ABCE1, CYFIP2, DHCR24, TLR6, USP46, TIMELESS, ARL10, CACNG6, TK2, VGLL3, ILDR2, RHBDD2, CDK15, GMFB, TTLL4, FBXL16, CACNA1H, FTH1, TUBA4A, FXYD6, SLC6A6, CARD10, GNAI3, GPR153, ACAN, LCP1, CD180, DCX, OTOGL, KCNIP2, SOX18, MAGEC1, ADAMTS15, IGFBP5, KHK, FAM131B, TGFB1, SEMA4G, MAP1LC3C, CCDC62, CADM3, GSKIP, DHTKD1, IFNAR2-IL10RB, TRO, HOXC13, TUBB4A, GOLGA1, DTX4, ACKR1, SESN3, KDM1A, DPY19L1, JAG1, GUCY1A2, FSTL1, CFAP58, HIF1A, SP4, NEK7, GPR173, RAB42, DNAAF3, ZNF217, GLT1D1, RNF146, HAUS5, ITIH5, GLT8D2, FAM13C, CRMP1, CTXN1, HOXA3, PRLR, ATE1, USP2, EFNB3, INSC, RIMS2, IDH3A, FBXL13, SEMA7A, SPANXD, HMGA2, NATD1, PRX, ABCC9, SLC18A2, YBX2, BIK, MYL12B, EXOSC5, NPFFR1, MFSD2A, VWA5B2, NYNRIN, NLRP10, CKMT1A, ZDBF2, GLUD1, SEMA6B, MYO3A, GALNT9, NRIP3, EMP2, ITGB3BP, RGS2, LIN7A, C6orf15, ERLIN1, NT5DC2, CYB5R4, LAMTOR2, NOVA2, MSX1, GSG1, PKIG, FAR2, HIPK3, MST1, ATP1B1, RNF215, EPHA4, GHR, CARNMT1, CCL2, NEFL, ZDHHC11B, UBE2D1, MSX2, CACHD1, GPC2, PDXP, APBA1, TRIP10, CDH13, LIN28B, DMRTA1, SRGAP3, PHACTR3, SPHK1, MTLN, GARS1, GLS2, YPEL2, FN3K, CASKIN1, UNG, SNAPC1, GAS6, CSGALNACT2, LRRC75A, AKAP8, CD274, AMOTL1, CPNE2, TMEM200A, BTG4, DDX21, FAM171A2, ADGRL2, TMEM74B, PNMA2, FBXO44, CORO2B, SCG5, DGKK, WASF1, UBE4A, GAP43, CERS4, ACAP3, FCGRT, SMIM48, PHLDA1, SRPK2, ACTR1A, CDIN1, ARG2, NOL4L, TNNT2, METRNL, AGO4, ALOXE3, KREMEN2, CENPQ, CD34, DHRS2, GRHL3, SYT17, SCN1B, KCTD8, TIMM23, PAM, SPRY2, TLE2, STYXL1, KCNA2, NOTCH3, SBK3, UCP2, CNOT3, CBFB, ADAM9, YWHAH, SEPTIN3, SORBS2, PTPRG, BAIAP3, SAMTOR, TTC28, SS18L1, ZBTB7A, TMEM123, EML2, PTCHD4, CDON, TSN, GPR162, SPAG1, CD22, AKT1S1, DGKG, HPS6, PLA2R1, ADGRD1, JMY, GYG2, EIF4E2, CITED2, RYR1, LMAN2L, SYT14, PCSK2, ZP3, NEGR1, CXCL14, RAB37, GDF15, FRMD4B, LRRTM4, ADGRE1, POLR3G, TPPP, MISP3, CELF3, CCR3, MDK, PDE1C, ALDH6A1, ZNF423, IRF8, ALG2, IRS1, CSGALNACT1, TMEM178B, SLC25A48, NIBAN2, PARD6B, NFYA, EREG, CCDC15, NRN1, EPN3, PLXNA2, CCNE2, NXPH2, KCNMB4, ADAMTS16, NSUN3, IQANK1, ELOVL7, TEAD1, RBM7, ADTRP, B3GALT5, ODAPH, SNX22, POLR2F, VGF, SLC29A4, QKI, CXCL8, DENND2C, ADCY2, RBM15B, GLCCI1, VPS37D, DISC1, IAH1, MFSD6, PPP1R1A, PSTPIP2, PTX3, PLXNA3, TEK
